Paper: PMC8291816
Gene lists read by software from the paper's tables and supplementary files (Rummagene). Names were converted to human gene symbols, whatever the organism studied; row order is not kept.

Column: KBIE_11_1795425.nxml--Gene_name
Caption: Mix (Roche Applied Science, Basel, Switzerland). The sequences of each primer are listed in **Table 1**  List of primer pairs used for RT-qPCR analysisDNMT1ReverseDNMT3ADNMT3BMeCP2GAPDHDSPPDMP1MBD1MBD2MBD3MBD4MBD5MBD6
Genes (12): DNMT3A MBD6 DMP1 MBD3 MBD2 MBD5 GAPDH MBD4 MBD1 DSPP DNMT3B DNMT1
